Paper: PMC6637716
Gene lists read by software from the paper's tables and supplementary files (Rummagene). Names were converted to human gene symbols, whatever the organism studied; row order is not kept.

Column: BMRI2019-3945475.nxml--Gene_Name
Caption: a total of 30 differentially expressed lncRNAs (17 upregulated and 13 downregulated) (Figure 2, **Table 3**)  Differentially expressed lncRNA in EAT in CAD patients with HF compared with CAD patients without HFUNC93B1RBL2ZSWIM8SLC25A16LINC00963TRIM52RPS21NDUFC1CRIP2OBSL1PDXKTCEA2AP000347.2ACTR1AAC020916.1AMOTL2ARRDC3ADGRD1DDX56FBLN5WDFY3PTPRMRP11-640M9.2TMTC1TACC2PPIACERS2LRRFIP1CIZ1ARFGAP1
Genes (26): OBSL1, WDFY3, ARFGAP1, LRRFIP1, PDXK, PTPRM, ACTR1A, ZSWIM8, CRIP2, SLC25A16, NDUFC1, CIZ1, TMTC1, PPIA, AMOTL2, RPS21, DDX56, UNC93B1, ARRDC3, CERS2, FBLN5, ADGRD1, TCEA2, TRIM52, TACC2, RBL2
